Paper: PMC11410638
Gene lists read by software from the paper's tables and supplementary files (Rummagene). Names were converted to human gene symbols, whatever the organism studied; row order is not kept.

Column: Table2.xlsx-Sheet1-Unnamed_1
Genes (111): CALM2, HSPB1, H2AJ, PSMA2, WARS1, TXNDC17, TPM4, CTSS, MPZL1, CBR1, PGAM1, PSMD12, APOL1, PLAAT4, IFIT2, PARVB, UBD, PLCB4, TMEM176A, S100A6, ABRACL, MIEN1, ERGIC3, NME1, CTSZ, CLDN1, PLPP2, NAT8, VPS25, ADRM1, CHCHD1, PPIH, BIRC3, PEBP1, C19orf33, NDUFA9, GSS, ALOX5, SH3BGRL3, COX5A, NFKB2, GBP2, STAT1, HELLS, BNIP3L, FAM50A, PPP1R14B, PHB1, POLR2L, SLC25A39, SNRPB, ARPC3, ITGA3, CHMP4B, S100A11, MRFAP1, NPEPL1, TUBA1C, OAZ1, PSMA5, PBDC1, ACSM2B, COXFA4L2, NDUFAB1, PPA1, SAA1, CAPG, ANXA2, KRT19, PSMA7, PLPP3, SYNGR2, HTATIP2, ERV3-1, POMP, PSMC5, AP2A1, DTD1, TNFRSF12A, ARPC1B, GPX1, UCHL1, HSD17B10, CISD1, RRM2, RUVBL2, GBP5, PSMD14, TUBA1B, PLAAT3, MT-CO3, COMMD4, TRAF4, PDXK, UCHL3, MACROH2A1, KRTCAP3, ACSM2A, HM13, ZNF511, MEA1, PLIN2, PFN1, NDUFS6, SLC75A1, MAFG, FMNL1, UBAC2, COXFA4, CST3, ITPA

Column: Table2.xlsx-Sheet1-Unnamed_2
Genes (40): CTSS, ARPC3, SAA1, GPX1, SNRPB, PSMA2, H2AJ, TPM4, KRT19, FMNL1, HELLS, TNFRSF12A, CAPG, ACSM2B, PSMD12, PLAAT4, PEBP1, CTSZ, TUBA1C, UBAC2, NPEPL1, UBD, ERV3-1, COX5A, PDXK, HSD17B10, PFN1, ANXA2, ARPC1B, COMMD4, ADRM1, ABRACL, MAFG, PSMA7, ALOX5, BNIP3L, SH3BGRL3, FAM50A, PSMA5, NAT8
